Gene lists read by software from the paper's tables and supplementary files (Rummagene). Names were converted to human gene symbols, whatever the organism studied; row order is not kept.

Genes (6): C2, C4A, C5, C6, C7, CYRIB
Column: 41598_2023_Article_35129.nxml--Feature
Caption: A total of **2**  Isotopic results for the plants from the Gumelnița site. δ15N and δ13C values of the grain include the offset of charred grain applied of − 0.31 in δ15N and − 0.11 in δ13C73%NC5C6C4L1C7C2

Paper: PMC10213031
